Source: Rummagene, which extracts columns of genes from supplementary tables. Genes are given as human symbols even where the study used another organism, and not in the table's order.

Genes (166): ABCC9, ADAMTS9, ADAMTSL1, ADGRF4, ADM2, ADRB2, ALDH1L2, ALOXE3, AMIGO2, AQP3, AREG, ARG2, ASNS, ATF3, AXIN2, BACH2, BCAT1, BDKRB1, BEST1, BGLAP, C16orf89, CALD1, CCL20, CCL22, CCN1, CD83, CDH7, CHAC1, CLCNKB, CLGN, CREB5, CSF2, CXCL2, CXCL3, CXCL8, CYP2B6, CYP2F1, DKK3, DLC1, DUSP5, EDAR, EDN1, EEF1A2, EGFL6, EGLN3, EGR2, EGR3, EIF4EBP1, ERRFI1, FADS3, FGF13, FGF2, FGF20, FGF5, FLNA, FLNC, FOSB, FOSL1, FOXI1, FST, GAB2, GLIPR1, GNRH1, GPR176, GRB10, HEG1, HEPACAM2, HGFAC, HKDC1, HLA-DPB1, HS3ST2, HSPA12A, HTR1D, IFITM10, IGFBP3, IGFN1, IL1A, IL23A, IL24, IL32, INHBA, IRS2, KCNG1, KCNK2, KIF1A, KLF2, KLF6, KLK7, KRT17, KRT80, KRTAP2-3, LAMP3, LIF, LIPG, LTBP1, MAP2, MCAM, MGLL, MXRA8, MYL9, NDRG4, NEXN, NFE2, NIPAL4, OLAH, OSR1, PCP2, PDCD1LG2, PDE11A, PGBD5, PHGDH, PHLDA1, PID1, PIM1, PLA2G4C, PLAU, PLAUR, PLCD4, PLK3, PNMA3, PPP1R3C, PSAT1, PTGS2, RAB3IL1, RASD1, RENBP, RGS2, RHOB, RND1, SAMD5, SEMA7A, SERPINA3, SH2D5, SLC30A2, SLC38A4, SLC3A2, SLC6A15, SLC7A11, SLC7A5, SPHK1, SPINK1, SPOCD1, SPRY4, STC1, STC2, SYNGR3, TAGLN, TFCP2L1, THBD, THBS1, THEMIS2, THSD7A, TM6SF1, TMPRSS11E, TNF, TNFAIP3, TNNI2, TNS1, TOX2, TRIB3, TRO, ULBP1, UNC5C, VGLL3, WNT3A, ZNF114
Column: mmc5.docx-1-ID
Caption: Multimedia component 5

Genes (167): ABCC9, ADAMTS9, ADAMTSL1, ADGRF4, ADM2, ADRB2, ALDH1L2, ALOXE3, AMIGO2, AQP3, AREG, ARG2, ASNS, ATF3, AXIN2, BACH2, BCAT1, BDKRB1, BEST1, BGLAP, C16orf89, CALD1, CCL20, CCL22, CCN1, CD83, CDH7, CHAC1, CLCNKB, CLGN, CREB5, CSF2, CXCL2, CXCL3, CXCL8, CYP2B6, CYP2F1, DKK3, DLC1, DUSP5, EDAR, EDN1, EEF1A2, EGFL6, EGLN3, EGR2, EGR3, EIF4EBP1, ERRFI1, FADS3, FGF13, FGF2, FGF20, FGF5, FLNA, FLNC, FOSB, FOSL1, FOXI1, FST, GAB2, GLIPR1, GNRH1, GPR176, GRB10, HEG1, HEPACAM2, HGFAC, HKDC1, HLA-DPB1, HS3ST2, HSPA12A, HTR1D, IFITM10, IGFBP3, IGFN1, IL1A, IL23A, IL24, IL32, INHBA, IRS2, KCNG1, KCNK2, KIF1A, KLF2, KLF6, KLK7, KRT17, KRT80, KRTAP2-3, LAMP3, LIF, LIPG, LTBP1, MAP2, MCAM, MGLL, MXRA8, MYL9, NDRG4, NEXN, NFE2, NIPAL4, OLAH, OSR1, PCP2, PDCD1LG2, PDE11A, PGBD5, PHGDH, PHLDA1, PID1, PIM1, PLA2G4C, PLAU, PLAUR, PLCD4, PLK3, PNMA3, PPP1R3C, PSAT1, PTGS2, RAB3IL1, RASD1, RENBP, RGS2, RHOB, RND1, SAMD5, SEMA7A, SERPINA3, SH2D5, SLC30A2, SLC38A4, SLC3A2, SLC6A15, SLC7A11, SLC7A5, SPHK1, SPINK1, SPOCD1, SPRY4, STC1, STC2, SYNGR3, TAGLN, TFCP2L1, THBD, THBS1, THEMIS2, THSD7A, TM6SF1, TMPRSS11E, TNF, TNFAIP3, TNNI2, TNS1, TOX2, TRIB3, TRO, TXNIP, ULBP1, UNC5C, VGLL3, WNT3A, ZNF114
Column: mmc5.docx-1-Gene_Name
Caption: Multimedia component 5

Genes (19): ACSL1, ALDH1L1, ALDH6A1, BMP2, CACNB3, CAVIN2, FRMD6, H2AC6, INHBA, ITGB8, KIF3C, KRTAP2-3, MPC1, PDGFB, PGBD5, PPP1R3B, SPRR2D, VGLL3, ZFP36L1
Column: mmc5.docx-2-ID; mmc5.docx-2-Gene_Name
Caption: Multimedia component 5

Genes (15): ATP5F1B, DNAH11, FN1, HES1, HEY1, HEY2, KRT5, KRT8, MMP9, MUC5AC, PTGS2, RPL13A, SCGB1A1, TP63, VANGL1
Column: mmc5.docx-4-Gene
Caption: Multimedia component 5

Paper: PMC10339259
